Paper: PMC10793439
Gene lists read by software from the paper's tables and supplementary files (Rummagene). Names were converted to human gene symbols, whatever the organism studied; row order is not kept.

Column: media-1.pdf-3-Unnamed_4
Genes (74): REXO2, TAF1D, CRHBP, CLEC11A, MPO, LST1, CD14, SRGN, PKIG, CDKN1C, HBB, C1QTNF4, KCNH2, PRTN3, LUC7L3, BST2, AZU1, FCN1, TSPO, TAOK3, SERPINA1, ZBTB20, HBA2, CDK6, HBD, CTSG, VCAN, CDC20, CA2, HSD17B11, RNASE2, CTNNBL1, FCGR3A, CD34, NPR3, CLU, HOPX, FAM178B, AVP, HBM, ITGA2B, AHSP, PNISR, SLC44A1, CD36, IGLL1, SAMHD1, RETN, CDCA7, GYPA, S100A8, CLDN10, FUT1, FCER1A, LGALS1, MLLT3, GRN, APEX1, SPINK2, ADD2, HBA1, ALAS2, LYZ, MSI2, PLAC8, EPCAM, CA1, S100A12, TSPAN17, MS4A3, KLF1, PPP1R14A, S100A9, PRSS57

Column: media-1.pdf-4-Unnamed_4
Genes (56): SERPINB1, CD34, RALGPS2, TCL1A, UBE2C, SPNS3, BST2, IL4R, UGCG, SERPINF1, MKI67, LAIR1, MLLT3, VPREB1, BEX1, ITM2C, LAT2, IRF7, BCL7A, SATB1, NUSAP1, SPINK2, NPY, AGPS, DNTT, ACY3, MS4A1, CYGB, IGLL1, CD79B, TASL, H4C3, FLT3, BLK, CD83, NREP, GZMB, SOCS2, BANK1, BLNK, NIBAN3, MED13L, PRSS57, CD79A, CDK6, SMC4, CLU, TYMS, TOP2A, AKAP12, FCER2, CSF3R, CD9, TNFRSF13C, PCNA, LILRA4

Column: media-1.pdf-4-Unnamed_6
Genes (34): MS4A3, IGLL1, CTSG, PRTN3, RETN, C12orf75, PNISR, TAOK3, IRF8, MPO, S100A8, MSI2, CDK6, FCER1A, CTSZ, CAPG, MRPL33, CD1C, MYC, CLU, CD34, SPINK2, CLDN10, LYZ, CST3, C1QTNF4, AZU1, HOPX, PRSS57, SAMHD1, CRHBP, CD164, S100A9, ELANE

Column: media-1.pdf-5-Unnamed_2
Genes (21): MLLT3, ELANE, AZU1, CTSG, MPO, SDF2L1, UBE2C, CDCA7, TNFSF13B, SPINK2, IGLL1, CRHBP, TK1, PRTN3, H2AZ1, FABP5, CLU, CD164, FUT1, BST2, CPA3
